Paper: PMC11255487
Gene lists read by software from the paper's tables and supplementary files (Rummagene). Names were converted to human gene symbols, whatever the organism studied; row order is not kept.

Column: main.nxml-Table_1-Gene_symbol
Genes (20): EXT2, TBR1, MYOC, APOE, SLC37A4, FLNA, APOB, CFTR, ZFHX4, RET, FIG4, ABCA1, RP1L1, RAI1, ATM, JAG1, NOTCH3, RYR1, COL12A1, PLEC
